Paper: PMC7885485
Gene lists read by software from the paper's tables and supplementary files (Rummagene). Names were converted to human gene symbols, whatever the organism studied; row order is not kept.

Column: 13046_2021_1836_MOESM1_ESM.docx-1-Gene
Caption: pathologically with colorectal cancer (the clinical information for the patients is listed in Table S**1**)  Additional file 1: Table S1. Clinical information for the patients included in this study. Table S2. Primers used for real-time PCR assay. Table S3. Small interfering RNA (siRNA) sequences. Table S4. RNA oligonucleotide sequences. Table S5. Northern blot probe sequences. Table S6. Predicted target genes of 5’tiRNA-His-GTG. Figure S1. Distribution of the 5’tiRNA-His-GTG relative expression level in different groups. (a) The expression level of 5’tiRNA-His-GTG showed no significant difference between early stage and advanced stage CRC. (b) There was no difference in the expression level of 5’tiRNA-His-GTG above and below the age of 60 years old. (c) The expression level of 5’tiRNA-His-GTG was not significantly different between males and females. ns: not significant. CRC, colorectal cancer. Figure S2. Sanger sequencing of the PCR products of qRT-PCR. (a) 3’tiRNA-Lys-CTT. (b) 3’tiRNA-Arg-TCT-2-1. (c) 3’tiRNA-Ile-AAT. Figure S3. The 5’tiRNA-His-GTG antagomir performs the same function as 5’tiRNA-His-GTG inhibitor in HCT116 cells. Figure S4. Schematic diagram of animal experiments. Figure S5. qRT-PCR validation of different genes. Figure S6. 5’tiRNA-His-GTG inhibition reduces anchorage-dependent growth and induces apoptosis in RKO cells. Figure S7. LW6 and 2-ME have no effect on HIF-1α/ANG/5’tiRNA-His-GTG axis under normoxia in HCT116 cells. Figure S8. The expression level of LATS2, phospho-YAP (Ser127), and YAP in the xenograft tumors. Figure S9. The expression level of LATS2 upon different cell densities and various hypoxia time. Figure S10. The role of 5’tiRNA-His-GTG inhibitor under hypoxic environment. Figure S11. The expression level of tRNA-His-GTG and 5’tiRNA-His-GTG in various groups using qRT-PCR and northern blot
Genes (25): GAPDH, AGO1, MATN2, BIRC5, CCN1, ZNF146, ID1, EPB41L4A, ANKRD1, SEPHS2, PTGS2, AREG, AGO2, FLACC1, SMAD7, CCN2, AGO3, PYROXD1, AGO4, KIF23, CCND1, FYTTD1, ANG, LATS2, GPD1L

Column: 13046_2021_1836_MOESM1_ESM.docx-5-Target_1
Genes (29): LATS2, PYROXD1, RGS6, MATN2, DNAJB6, SEPHS2, OGT, TMEM273, POLR3C, AP1B1, GPD1L, TMEM44, KIF23, G6PC1, KIAA0232, ELOB, IL1R1, GALNT10, EFCAB11, FYTTD1, ITFG1, COL5A3, RBFOX2, ZNF146, FLACC1, EPB41L4A, SENP7, TMEM60, OR1I1
